Paper: PMC13564858
Gene lists read by software from the paper's tables and supplementary files (Rummagene). Names were converted to human gene symbols, whatever the organism studied; row order is not kept.

Column: v1.xml-Table_7-RBP_Name
Genes (5): FUS, LIN28A, PTBP1, SF3B1, TARDBP
